Gene lists read by software from the paper's tables and supplementary files (Rummagene). Names were converted to human gene symbols, whatever the organism studied; row order is not kept.

Genes (10): CA9, CCL14, CCL20, CXCL14, CXCL5, GDF15, HMOX1, IGFBP3, SPP1, VEGFA
Column: fcvm-08-680065.nxml--Gene
Caption: M2 macrophage to perform correlation analysis as supplement and the results were shown in **Table 3**  Correlation analysis between macrophage M1/M2 and hub genes in the training set and the validation setCA9CCL14CCL20CXCL14CXCL5GDF15HMOX1IGFBP3SPP1VEGFA

Paper: PMC8284479
